Paper: PMC12166076
Source: Rummagene, which extracts columns of genes from supplementary tables. Genes are given as human symbols even where the study used another organism, and not in the table's order.

Column: 41698_2025_976_MOESM2_ESM.xlsx-Sheet1-Supplementary_Table_1_List_of_551_targeting_genes_penal
Genes (70): A2M, AKT2, ARFRP1, ATR, B2M, BCOR, BRIP1, CCND3, CDH1, CDKN2C, CREBBP, CUL4A, DAPK1, DOT1L, EED, EPHA7, ERCC5, EZR, FANCA, FAT1, FGF23, FLT1, FUT1, GABRA6, GNA13, H3-3A, H3C3, HLA-B, ID3, IKZF1, IRS2, JAK1, KDM5A, KRAS, LATS1, LRMDA, MAF, MDM2, MPL, MUTYH, NAT1, NOTCH1, NSD3, OCA2, P2RY8, PBRM1, PIK3C2B, PLK1, PRKAR1A, PTPRD, QKI, RAC1, RAD54L, RHOA, SBDS, SF3B1, SMARCA2, SOD2, SRSF2, SUFU, TBX3, TBXT, THADA, TOP2A, U2AF1, VEGFA, WAS, XBP1, YAP1, ZNF217

Column: 41698_2025_976_MOESM2_ESM.xlsx-Sheet1-Unnamed_1
Genes (63): ABCB1, AKT3, ARID1A, ATRX, BAK1, BCORL1, BTG1, CALR, CCNE1, CDK12, CEBPA, CRKL, CXCR4, DAXX, DPYD, EGFR, EPHB1, ERG, FANCC, FAT2, FGF3, FLT3, GATA1, GNAQ, H3-3B, H3C4, HLA-C, IDH1, IL6R, JAK2, KDM5C, LATS2, MAP2K1, MDM4, MRE11, MYB, NBN, NOTCH2, NT5C2, PAK1, PDCD1, PIK3C2G, PMS1, PRKCI, PTPRO, RAC2, RAF1, RICTOR, SDC4, SGK1, SMARCA4, SOS1, STAG2, SUZ12, TCF7L2, TIPARP, TP53, UGT1A1, VEGFB, WNT10A, XIAP, YES1, ZNF703

Column: 41698_2025_976_MOESM2_ESM.xlsx-Sheet1-Unnamed_2
Genes (60): ABL1, ALDH2, ARID1B, AURKA, BAP1, BIRC3, BTG2, CARD11, CD274, CDK4, CFH, CRLF2, CYLD, DDR1, DYNC2H1, EML4, EPHB4, ERRFI1, FANCD2, FAT3, FGF4, FLT4, GATA2, GNAS, H3-5, H3C6, HLA-DQB1, IDH2, IL6ST, JAK3, KDM6A, LIG3, MAP2K2, MED12, MSH2, MYC, NCOR1, NOTCH3, NTHL1, PAK3, PDCD1LG2, PIK3C3, PMS2, PRKDC, RAD17, RARA, RNF43, SDHA, SH2D1A, SMARCB1, SOX10, STAT1, SYK, TEK, TMEM127, TP63, UMPS, VHL, WNT10B, XPA

Column: 41698_2025_976_MOESM2_ESM.xlsx-Sheet1-Unnamed_3
Genes (57): ABRAXAS1, ALK, ARID2, AURKB, BARD1, BLM, BTK, CASP8, CD70, CDK6, CFHR1, CSF1R, CYP17A1, DDR2, EMSY, ERBB2, ESR1, FANCE, FAT4, FGF6, FOXA1, GATA3, GREM1, H3C8, HDAC1, HNF1A, IFNGR1, IL7R, JUN, KDR, LMO1, MAP2K4, MEF2B, MSH3, MYCL, NF1, NOTCH4, NTRK1, PAK5, PDE4D, PIK3CA, POLD1, PRKN, RAD21, RB1, ROS1, SDHAF2, SLC34A2, SMARCC1, SOX17, STAT2, STING1, TENT5C, TPMT, VTCN1, WNT7B, XPC

Column: 41698_2025_976_MOESM2_ESM.xlsx-Sheet1-Unnamed_4
Genes (55): ACTL6A, ALOX12B, ARID5B, AXIN1, BCL10, BMPR1A, BUB1B, CBFB, CD74, CDK8, CHD2, CSF3R, CYP19A1, DDX3X, EP300, ERBB3, ETV1, FANCF, FBXW7, FGFR1, FOXL2, GATA4, GRIN2A, H3C10, HDAC2, HNF1B, IFNGR2, INHBA, KEAP1, LRP1B, MAP3K1, MEN1, MSH6, MYCN, NF2, NPM1, NTRK2, PALB2, PDGFRA, PIK3CB, POLE, PRSS1, RAD50, RBM10, RPS6KA3, SDHB, SLCO1B1, SMARCC2, SOX2, STAT3, TERT, TMPRSS2, TRAF7, WRN, XPO1

Column: 41698_2025_976_MOESM2_ESM.xlsx-Sheet1-Unnamed_5
Genes (54): ACTL6B, AMER1, ASXL1, AXIN2, BCL2, BRAF, CBL, CD79A, CDKN1A, CHD4, CTCF, CYP2C19, DHFR, EPAS1, ERBB4, ETV4, FANCG, FGA, FGFR2, FOXO1, GATA6, GRM3, H3C11, HGF, HOXB13, IGF1, INPP4B, KEL, LTK, MAP3K13, MERTK, MST1R, MYD88, NFE2L1, NQO1, NTRK3, PARP1, PDGFRB, PIK3CG, POLR2A, PTCH1, RAD51, RECQL4, RPTOR, SDHC, SLX4, SMARCD1, SOX9, STAT4, TET1, TNFAIP3, TSC1, WT1, XRCC1

Column: 41698_2025_976_MOESM2_ESM.xlsx-Sheet1-Unnamed_6
Genes (52): ACVR1B, APC, ATG13, AXL, BCL2L1, BRCA1, CBR3, CD79B, CDKN1B, CHEK1, CTLA4, CYP2C8, DICER1, EPCAM, ERCC1, EWSR1, FANCI, FGF10, FGFR3, FOXP1, GEN1, GSK3B, H1-2, H3C12, HRAS, IGF1R, INSR, KIT, LYN, MAPK1, MET, MTAP, NFE2L2, NRAS, NUP93, PARP2, PDK1, PIK3R1, PPARG, PTEN, RAD51B, REL, RRM1, SDHD, SMAD2, SMARCE1, SPEN, STAT5A, TET2, TNFRSF11A, TSC2, XRCC2

Column: 41698_2025_976_MOESM2_ESM.xlsx-Sheet1-Unnamed_7
Genes (49): ACVR2A, APLNR, ATG2A, BCL2L11, BRCA2, CCN6, CDA, CDKN1C, CHEK2, CTNNA1, CYP2D6, DIS3, EPHA2, ERCC2, EXT1, FANCL, FGF12, FGFR4, FUBP1, GGH, GSTM1, H2BC5, H3C13, HSD3B1, IGF2, IRF2, KLF4, MAPK3, MITF, MTHFR, NFKBIA, NRG1, NUTM1, PARP3, PGR, PIK3R2, PPP2R1A, PTK2, RAD51C, RELA, RSPO2, SERPINB3, SMAD3, SMO, SPOP, STAT5B, TFG, TNFRSF14, TSHR

Column: 41698_2025_976_MOESM2_ESM.xlsx-Sheet1-Unnamed_8
Genes (48): ADH1B, AR, ATG7, BCL2L2, BRD4, CCND1, CDC42, CDKN2A, CIC, CTNNB1, CYP2E1, DNMT1, EPHA3, ERCC3, EXT2, FANCM, FGF14, FH, FYN, GLI1, GSTP1, H3-4, H3C1, HUWE1, IGFN1, IRF4, KLHL6, MAX, MKNK1, MTOR, NKX2-1, NSD1, PAX5, PHOX2B, PIM1, PRDM1, PTPN11, RAD51D, RET, RUNX1, SERPINB4, SMAD4, SNCAIP, SPTA1, STAT6, TGFBR1, TNFSF11, TYMS

Column: 41698_2025_976_MOESM2_ESM.xlsx-Sheet1-Unnamed_9
Genes (46): AKT1, ARAF, ATM, BCL6, BRD7, CCND2, CDC73, CDKN2B, CIITA, CUL3, DNMT3A, EPHA5, ERCC4, EZH2, FAS, FGF19, FLCN, FZR1, GNA11, GSTT1, H3C2, HLA-A, IKBKE, IRS1, KMT2C, MCL1, MLH1, MUC16, NKX3-1, NSD2, PAX8, PIGR, PLCG2, PREX2, PTPRB, RAD52, RHEB, RXRA, SETD2, SMARCA1, SOCS1, SRC, STK11, TGFBR2, TOP1, TYRO3

Column: 41698_2025_976_MOESM3_ESM.xlsx-SNV-Unnamed_1
Genes (149): ACVR1B, ALDH2, ALK, APC, APLNR, ARAF, ARFRP1, ARID1A, ATG2A, AXIN1, BCOR, BRCA2, BRIP1, BTG1, BUB1B, CASP8, CDC73, CFH, CREBBP, CSF3R, EGFR, EP300, EPHA5, ERCC2, ETV4, EZH2, FANCG, FAT1, FBXW7, FGFR3, FLT3, FZR1, GATA2, GATA3, GATA4, GATA6, GEN1, GGH, GNA11, GNA13, GNAQ, GNAS, GREM1, GRIN2A, GSK3B, GSTM1, GSTP1, GSTT1, H3-3A, H3-4, H3-5, H3C6, IDH2, IGF1R, IKZF1, JAK1, KDM5A, KDM6A, KDR, KLF4, KLHL6, KMT2C, KRAS, LATS1, LATS2, LIG3, LMO1, LRP1B, LTK, LYN, MAF, MAP2K1, MAP2K2, MAP3K13, MDM4, MED12, MEF2B, MEN1, MERTK, MET, MKNK1, MSH3, MUC16, MYC, NKX3-1, NOTCH1, NOTCH2, NOTCH3, NOTCH4, NPM1, NQO1, NRAS, NSD1, NSD3, NT5C2, NTRK3, PARP3, PAX5, PDGFRA, PDGFRB, PDK1, PHOX2B, PIGR, PIK3C3, PIK3CA, PLCG2, PLK1, PRKDC, RAC1, RECQL4, RET, RICTOR, ROS1, RPS6KA3, RPTOR, RXRA, SDHA, SDHAF2, SETD2, SLX4, SMARCA4, SMO, SOCS1, SPTA1, STAG2, STAT4, STK11, TERT, TET2, TGFBR1, TNFSF11, TOP1, TOP2A, TP53, TP63, TPMT, TRAF7, TSC1, TSC2, TSHR, TYMS, TYRO3, U2AF1, UGT1A1, UMPS, VEGFA, VEGFB, WRN, YES1

Column: 41698_2025_976_MOESM3_ESM.xlsx-CNV-Unnamed_1
Genes (13): BTG1, CCND1, CDKN1B, CDKN2A, EGFR, FGF3, H3-3B, JUN, MCL1, MYC, NFKBIA, PIK3CA, SRSF2
